Gene lists read by software from the paper's tables and supplementary files (Rummagene). Names were converted to human gene symbols, whatever the organism studied; row order is not kept.

Genes (11): CCND1, HSP90AA1, KIT, SIRT1, CASP8, SRC, TYMS, FPR1, AKT1, MMP2, PIK3CA
Column: NarraJ-5-e1185.nxml-Table_2-Name

Genes (11): HLA-DRB1, PPARG, TNF, CASP1, STAT6, CCND1, PTGS2, CTSG, PSEN1, F2RL1, P2RX7
Column: NarraJ-5-e1185.nxml-Table_3-Display

Genes (8): TNF, CASP10, PPARG, NOS2, SIRT3, KIT, EPHX2, PIK3CA
Column: NarraJ-5-e1185.nxml-Table_4-Display

Paper: PMC12059822
